Paper: PMC12176622
Source: Rummagene, which extracts columns of genes from supplementary tables. Genes are given as human symbols even where the study used another organism, and not in the table's order.

Column: 41586_2025_9031_MOESM4_ESM.xlsx-Supp_Table_4-Supp_Table_4_Pathogenic_and_likely_pathogenic_SSVs_detected_in_366_COPL_trios
Genes (26): ANKRD26, BCL11A, CACNA1G, CADM3, COL1A1, CPLANE1, CSNK2B, CYFIP2, DHCR7, DMXL2, DNAH7, DNMT1, EEF2, FBLN1, FGFR2, FOXP1, FZD2, GRIA1, IMPDH1, KCNB1, LAMA4, RANBP2, SCN2A, SCN8A, TCF7L2, ZMIZ1

Column: 41586_2025_9031_MOESM4_ESM.xlsx-Supp_Table_7-Unnamed_1
Genes (32): ANKRD26, ARHGEF17, BCL11A, CACNA1G, CADM3, COL1A1, CPLANE1, CSNK2B, CYFIP2, DDX5, DHCR7, DMXL2, DNAH7, DNMT1, EEF2, FBLN1, FGFR2, FOXP1, FZD2, GRIA1, HDAC7, HECTD1, IMPDH1, KCNB1, LAMA4, RANBP2, SCN2A, SCN8A, TCF7L2, ZBTB37, ZMIZ1, ZMYM4

Column: 41586_2025_9031_MOESM4_ESM.xlsx-Supp_Table_9-Supp_Table_9_Likely_causative_findings_in_the_euploid_COPL_trios_pathogenic_CNVs_and_SSVs_with_score_3_from_Supp_Table_8
Genes (10): COL1A1, CPLANE1, CSNK2B, DHCR7, DNMT1, FGFR2, FOXP1, LAMA4, RANBP2, ZMIZ1
